Paper: PMC12273625
Gene lists read by software from the paper's tables and supplementary files (Rummagene). Names were converted to human gene symbols, whatever the organism studied; row order is not kept.

Column: MDS-40-1233-s001.docx-0-
Genes (12): OTOG, SPG11, MYH13, CWH43, PRKD1, CFAP43, NOTCH1, MYO7A, FOXJ1, AK9, RXFP2, HAVCR1
